Paper: PMC9533195
Source: Rummagene, which extracts columns of genes from supplementary tables. Genes are given as human symbols even where the study used another organism, and not in the table's order.

Column: DataSheet2.xlsx-Table_S1-Supplementary_Table_S1_List_of_disease-causing_genes_in_KND_patients
Caption: Click here for additional data file
Genes (276): HBB, KMT2A, DLG4, MYMK, KLHL40, PMM2, KAT6B, CANT1, AHI1, CNOT3, CAPN3, CAMK2A, NARS1, POLR2A, COL6A1, ACTA1, RERE, TRAPPC11, CEP290, SACS, DHX30, SMARCC2, ADSS1, PIGO, DNM1, NKX2-1, PCDH19, SLC26A3, DNM2, BRAT1, DHDDS, MED12L, COL6A2, SCN8A, REEP1, MFN2, ZEB2, SCN3A, NDUFAF6, THOC6, CTNNB1, GFAP, TNNT1, TUBB1, EP300, PTEN, POLR3A, RAB11B, FBXO11, SETBP1, CYFIP2, SMARCB1, HECW2, TBXAS1, IQSEC2, CREBBP, NDUFA10, STAT3, FOXG1, SEMA6B, BICD2, CACNA1E, SIAH1, KMT2C, ACTG1, PEX5, SOX10, CWF19L1, TTN, MICU1, MAP2K1, FGF12, RELN, CNTNAP1, DNM1L, IFIH1, NARS2, ASXL1, STXBP1, GNB1, RAC1, ACOX1, ANK2, KCNQ2, PIK3CA, TBL1XR1, CFTR, CACNA1A, ACTB, NAA10, GJA1, GABRB1, SMCHD1, HDAC8, EIF2B3, KMT2D, NDUFV1, MORC2, H1-4, COX15, HADHA, GEMIN5, MED13L, SLC19A3, NRAS, GRIN2A, GABBR2, UGDH, CHRNB1, POGZ, ECHS1, ATL1, EEF1A2, PDLIM3, ARHGEF9, DNMT3A, FRRS1L, STAT5B, ERCC5, SOS2, COG1, TUBB3, STAG2, DEGS1, PURA, PCNT, SATB2, GRIN2D, CEP85L, IGHMBP2, DYNC1H1, ADCY5, SETD2, RHOBTB2, C19orf12, NALCN, ABAT, SNAP25, BLTP1, GCDH, UBAP1, NEB, CHD3, PRX, HPDL, MECP2, ATAD3A, MACF1, TRRAP, NFKB2, ITPR1, GDAP1, EBF3, SETD5, ALG13, PEX10, MRAS, PDHA1, GRIN1, PPT1, DUOX2, GFPT1, CYP7B1, GNE, WDR26, CLN6, CDH2, CEP152, HK1, NDUFS1, SRCAP, SURF1, ALDH7A1, ZC4H2, FH, ST3GAL5, SLC2A1, TUBA1A, GLB1, DHX16, ABHD12, WDR62, IRF2BPL, PRUNE1, TPM2, ERCC2, SYT14, IARS2, SERPINC1, WDFY3, NFIX, BCS1L, SYNE1, MN1, ITGA3, KIF1A, PPP3CA, GABRB3, DYRK1A, KAT6A, TUBB4A, PNPT1, SON, SLC6A5, SLC6A1, LONP1, SYNGAP1, PTPN11, CC2D2A, CHD7, ATP1A3, CSNK2B, CDKL5, KCNB1, AHDC1, SMARCA4, BPTF, DOCK6, ASAH1, SPTBN2, ADNP, MAGEL2, CLCN1, ATP6V0A2, DMXL2, FOXP1, MAPK8IP3, GMPPB, SMARCA2, AGL, PIGN, GNAO1, FDFT1, ARSA, PIGT, ADH5, VPS13D, ASXL3, SMC1A, RYR1, DHX37, CDC42, TCF4, GRIN2B, APTX, SPG7, LRBA, EHMT1, ARID1B, CTCF, HADHB, PMP22, COL4A1, PPP2R5D, STING1, DDX3X, HSD17B4, COG5, POLR1C, KMT2B, SOX5, SPAST, VPS13B, CDK13, SUZ12, TBR1, WAC, LMNA, KCNC1, EIF2B2, CPLANE1, MYH7, NIPBL, TRIO, UBE3A, SCN2A

Column: DataSheet2.xlsx-Table_S2-Unnamed_2
Caption: Click here for additional data file
Genes (45): TUBB, ARID2, PLA2G6, CACNA1C, ATRX, ANO3, WDR81, PIEZO1, GRIP1, COL1A1, SMC1A, NARS2, USP9X, FIG4, ATP2B2, GLB1, CASK, NIPBL, NSDHL, HCFC1, FOXG1, SPTBN2, SCN1A, SCN2A, ASXL3, UBE3A, WDR26, PIK3C2A, CHD7, GRIA2, SLC6A19, SLC25A15, ANKRD11, TUBA8, CLTC, PUF60, ZC4H2, MYH7, MAN1B1, KIF4A, KMT2C, RARB, PTEN, KMT2A, ZIC1

Column: DataSheet2.xlsx-Table_S5-Supplementary_Table_S5_Tabulated_data_displayed_in_Figure_4
Caption: Click here for additional data file
Genes (157): GCDH, APTX, ATRX, NARS2, DMXL2, TNNT1, FIG4, PCNT, CEP290, OPHN1, PLP1, HADHB, VPS13B, TUBA8, PRUNE1, USP9X, PEX5, EIF2B2, SACS, SMC1A, CPLANE1, BCS1L, OGT, PIGN, PIGO, DEGS1, COL6A2, SERPINC1, CACNA1C, ARSA, FRRS1L, DHX37, POLR3A, BAG3, NAA10, PAK3, ALG13, BRAT1, PIK3C2A, PNPT1, PPT1, SLC35A2, COG1, ECHS1, PDLIM3, DUOX2, EIF2S3, THOC6, HPRT1, FDFT1, CEP152, TH, TIMM8A, GDAP1, RYR1, NDUFS1, DDX3X, SLC16A2, LRBA, ADSS1, SYNE1, ABHD12, ASAH1, ARHGEF9, THOC2, SYT14, PIEZO1, KIF1A, HCFC1, EDA, PEX10, CDKL5, EIF2B3, CASK, CLCN5, CANT1, PMM2, POLR1C, UGDH, KLHL40, AHI1, CLN6, PDHA1, CNTNAP1, CLCN1, HPDL, ATP6V0A2, MECP2, GMPPB, SLC19A3, SLC25A15, HDAC8, L1CAM, MAN1B1, PLA2G6, HUWE1, CUL4B, PHF6, ITPR1, KIF4A, ZC4H2, ARX, HADHA, COX15, DOCK6, BLTP1, ERCC5, COG5, SLC26A3, NEB, CYP7B1, IQSEC2, ALDH7A1, AIFM1, HSD17B4, ADSL, ST3GAL5, MED12, CCDC22, KMT2C, PIGT, NSDHL, CFTR, GRIA3, GFPT1, WDR81, CC2D2A, NDUFA10, SPG7, LMNA, IGHMBP2, IARS2, ATAD3A, NDUFV1, LONP1, SLC6A19, MYO9A, SURF1, CWF19L1, PQBP1, LAS1L, MICU1, ERCC2, VPS13D, AGL, WDR62, SMCHD1, GRIP1, PCDH19, ITGA3, GLB1, TBXAS1, DLG3, IL1RAPL1, ABAT, NDUFAF6, GNE
